Paper: PMC10786875 (part 1 of 3)
Source: Rummagene, which extracts columns of genes from supplementary tables. Genes are given as human symbols even where the study used another organism, and not in the table's order.

Column: 41467_2023_42762_MOESM5_ESM.xlsx-Supp_Data_2-Unnamed_1
Caption: differentially expressed genes and visualized them with Uniform Manifold Approximation and Projection (UMAP) (Fig. **1**)  Supplementary Data 1-16
Genes (1052): ABCA6 ABCA8 ABCB1 ABCC9 ABI3BP ABLIM1 ACAN ACE ACER2 ACKR3 ACTA2 ACTB ACTG2 ACTN1 ADAM23 ADAMTS12 ADAMTSL1 ADAP2 ADCY7 ADGRD1 ADGRF5 ADGRL3 ADGRL4 AEBP1 AGFG1 AGPAT4 AGTR2 AHCYL1 AHI1 AHNAK AICDA AIF1 AK5 AKAP6 ALAS1 ALCAM ALDH1A1 ALDH1A3 ALOX5AP ANGPT1 ANGPTL7 ANK2 ANK3 ANKFN1 ANLN ANO1 ANXA1 ANXA7 AOAH AOC3 APLNR APLP2 APOD APOE APOLD1 AQP1 ARFGEF1 ARG1 ARHGAP11A ARHGAP15 ARHGAP32 ARHGAP6 ARL15 ARL4A ARPC1A ARPC1B ART3 ASPA ASPM ASPN ATF3 ATOX1 ATP10A ATP1A2 ATP1B1 ATP1B3 ATXN1 AURKB AXL B2M B3GALT1 BANK1 BASP1 BCAS1 BCL11A BCL2 BGN BICC1 BIRC5 BMP1 BMP6 BMPER BNC2 BSG BTC BTG1 BTG2 C11orf96 C1QA C1QB C1QC C1QTNF9 C1R C1S C1orf115 C2 C3 C3AR1 C4A C6orf62 C7 CA4 CACNA1C CACNB2 CADM1 CADM2 CADM4 CALD1 CALM1 CALM2 CAMK1D CAP2 CAV1 CAVIN2 CBFA2T3 CBY1 CCBE1 CCDC146 CCDC3 CCDC80 CCDC85A CCL1 CCL11 CCL21 CCL23 CCL24 CCL3 CCL4 CCL7 CCNA2 CCNB1 CCR1 CCR2 CCRL2 CD14 CD163 CD19 CD200 CD209 CD24 CD248 CD300LF CD300LG CD36 CD37 CD38 CD3E CD3G CD52 CD59 CD63 CD69 CD7 CD72 CD74 CD79A CD79B CD81 CD83 CD9 CD93 CDC42SE2 CDCA3 CDCA8 CDH11 CDH13 CDH19 CDH2 CDH5 CDK1 CDON CEBPB CEBPD CENPA CENPC CENPE CENPF CEP55 CFP CGNL1 CHCHD10 CHIA CHL1 CHMP5 CHRM3 CIITA CILP CITED4 CKAP2 CKB CKS1B CLCF1 CLDN1 CLDN19 CLDN5 CLEC10A CLEC12B CLEC14A CLEC3B CLEC4D CLEC4E CLEC9A CLU CMA1 CNKSR2 CNMD CNP COBL COL11A1 COL11A2 COL14A1 COL15A1 COL1A1 COL1A2 COL27A1 COL28A1 COL2A1 COL3A1 COL4A1 COL4A2 COL5A2 COL6A3 COL8A1 COL9A1 COL9A2 COLEC11 COMP COPB2 CORO1A COTL1 COX8A COXFA4L2 CP CPA3 CPXM1 CR2 CREB5 CRIM1 CRIP1 CRIP2 CRISPLD1 CRISPLD2 CRLF1 CRYAB CSF1 CSF1R CSF3R CSK CSMD1 CSRP1 CST3 CST6 CST7 CSTB CTDSP1 CTHRC1 CTNNA3 CTSB CTSC CTSD CTSS CTSW CTSZ CX3CR1 CXADR CXCL12 CXCL13 CXCL14 CXCR2 CXCR6 CYB5R3 CYBA CYBB CYP11A1 CYP4B1 CYSTM1 CYYR1 DAB2 DACH1 DAG1 DAPK1 DBI DCN DDR2 DES DGKB DKK2 DLK1 DMD DNAAF2 DNAJC5 DOCK2 DOCK4 DOCK8 DPEP1 DPP4 DPT DPYSL3 DRP2 DSTN DTX3 EBF1 EBF2 ECE1 ECM1 ECSCR EDNRB EEF1A1 EEF1B2 EEIG1 EFEMP1 EGFL7 EGFL8 EGFR EGR1 EHD4 EIF3H EIF4E3 ELN EMCN ENG ENPP2 ENTPD1 EOMES EPAS1 EPB41L4B EPHA3 EPHA5 EPYC ESAM ESCO2 ESD F13A1 F2RL1 FABP4 FABP5 FAM13C FAU FBLN1 FBLN2 FBLN7 FBN1 FBN2 FBXO11 FCER1A FCER1G FCER2 FCGR2A FCRL2 FCRLA FGF10 FGL2 FIGN FILIP1L FKBP1A FLI1 FLNA FLRT2 FLT1 FLT3 FLT4 FMN2 FMO2 FMOD FN1 FNBP1 FNDC1 FOLR3 FOS FOSB FOXP2 FST FSTL1 FTH1 FTL FUT8 FXYD1 FXYD2 FXYD6 FZD2 G0S2 GAB1 GABRA3 GADD45B GADD45G GALNT11 GALNT18 GAP43 GAS1 GAS6 GAS7 GATA2 GATM GCSAM GDF10 GFPT2 GFRA1 GIMAP1-GIMAP5 GIMAP4 GJB1 GLDN GLIS3 GLUL GM2A GNA14 GNAS GNG11 GNGT2 GPC1 GPC3 GPC6 GPCPD1 GPIHBP1 GPM6B GPNMB GPR171 GPX1 GPX3 GRAP2 GRB10 GRIA4 GRID2 GRIK2 GRIN2B GRN GSN GSR GSTM1 GSTM3 GTPBP3 GUCY1A1 GZMA GZMB H3-5 HAPLN1 HCN1 HCST HES1 HEXB HIGD1B HLA-DMA HLA-DMB HLA-DOA HLA-DOB HLA-DQB2 HLA-E HMCN1 HMGA2 HMGB2 HMMR HMOX1 HOPX HPR HSP90AA1 HSPA12A HSPB1 HTRA3 ICOS ID2 ID3 IFITM1 IFNAR2 IGF1 IGFBP4 IGFBP5 IGFBP6 IGFBP7 IKZF1 IL11RA IL16 IL17A IL18R1 IL18RAP IL1B IL1R2 IL1RN IL2RA IL2RB IL2RG IL33 IL33R IL34 IL4R ILDR2 INCENP INMT INPP4B INPP5D IRAK3 IRF8 ISLR ITGA1 ITGA6 ITGA7 ITGA8 ITGAL ITGAM ITGB4 ITGB7 ITGB8 ITGBL1 ITIH5 ITK ITM2A ITPR2 JUN JUNB KCNA1 KCNA2 KCNA6 KCNAB1 KCNE3 KCNH8 KCNJ13 KCNJ8 KCNK3 KCNMA1 KCNQ5 KCNT2 KDR KIAA1217 KIAA1549L KIF11 KIF15 KIF20A KIF23 KIF26B KIF4A KIT KLF14 KLF5 KLHL4 KLRB1 KLRC1 KLRC4-KLRK1 KLRD1 KLRK1 KRT19 KRT80 LAMA2 LAT LAT2 LBP LCN2 LCP1 LDHB LEF1 LGALS1 LGALS3 LGI4 LGMN LILRB4 LIN7A LMNA LMNB1 LMO4 LMO7 LMOD1 LMTK1 LOX LOXL1 LOXL2 LPL LPXN LRG1 LRRTM3 LSP1 LST1 LTBP4 LUM LUZP2 LY6D LY6E LY86 LYPD2 LYVE1 MAF MAFB MAGI1 MAL MAN1A1 MAP1B MAP3K20 MAST4 MATN2 MATN3 MBP MBTD1 MCAM MCM4 MCTP1 MDGA2 MECOM MEDAG MEF2C MEST METRN METTL14 MFAP4 MFAP5 MFGE8 MGLL MGP MKI67 MLIP MMP2 MMP9 MMRN1 MMRN2 MNDA MOB3B MPEG1 MPRIP MPZ MPZL2 MRC1 MRGPRX4 MS4A1 MS4A4A MS4A6A MS4A7 MSLN MSR1 MSRB1 MT-ATP6 MT-CO1 MT-CO2 MT-CO3 MT-CYB MT-ND1 MT-ND4 MT1G MUSTN1 MVP MXD1 MYB MYH11 MYL6 MYL9 MYLK MYO1B MYO5A MYOC MYOCD MYOM1 NAAA NACA NAGA NAPSA NBL1 NCAM1 NCAPH NCF1 NCF2 NCMAP NCR1 NDRG1 NDST2 NDUFB10 NDUFC1 NEBL NES NET1 NEXN NFASC NFKBIA NGFR NHERF2 NID1 NKG7 NLRP3 NOTCH3 NOVA1 NOX4 NPDC1 NPNT NPY1R NR2F2 NR4A2 NRCAM NRIP1 NRIP2 NTM NTNG1 NTRK3 NUCKS1 NUPR1 NUSAP1 NXN OGN OPCML OR5M3 ORAI1 OSBPL8 OSR2 PACRG PALLD PARD6G PCLAF PCOLCE PCOLCE2 PCP4L1 PDE3A PDE8B PDGFRB PDLIM1 PDZRN3 PECAM1 PERP PEX5L PGLYRP1 PGM5 PHLDA1 PHYH PI16 PID1 PIM1 PKHD1L1 PKP4 PLA2G7 PLAC8 PLBD1 PLCL1 PLIN2 PLK1 PLK2 PLLP PLN PLP1 PLPP3 PLTP PLVAP PMP22 PODXL POSTN POU3F1 PPA1 PPFIBP1 PPM1E PPP1R14A PPP1R15A PPP1R2 PPP2R2B PPP3CA PPT1 PRC1 PRDM6 PRDX1 PRELP PRF1 PRG4 PRICKLE1 PRKAG2 PRKG1 PRNP PROCR PROM1 PROX1 PRR11 PRRX1 PRX PSAP PSD3 PSMA4 PSMB8 PSMB9 PTAFR PTCH1 PTGS2 PTN PTP4A3 PTPRB PTPRC PTPRCAP PTPRJ PTPRK PTPRM PTPRT QKI QPRT RAB11A RAB27B RAC2 RACGAP1 RACK1 RAET1E RALGPS2 RAMP2 RARB RASD1 RASGEF1C RASGRP2 RASIP1 RASL11A RBM47 RBP1 RBP7 RBPJ RBPMS RCAN2 RELL1 RELN RETNLB RFC2 RFLNB RGCC RGS1 RGS18 RGS4 RGS5 RNASE6 RND3 RNF150 ROR1 RPA3 RPL18A RPL19 RPL32 RPL37A RPL39 RPLP1 RPS11 RPS13 RPS16 RPS19 RPS20 RPS24 RPS27 RPS28 RPS29 RPS6 RPS7 RRAD RRM1 RRM2 RTL4 RUNDC3B RUNX1 RUVBL2 S100A11 S100A16 S100A6 S100A8 S1PR5 SAMD12 SAMHD1 SART3 SAT1 SCARA5 SCARB1 SCN7A SCRG1 SDC1 SDC3 SECISBP2L SELE SELENOP SELL SELP SEMA3A SEMA3B SEMA3C SEMA3D SEMA3E SEMA5A SEMA6A SERINC5 SERPINA1 SERPINB1 SERPINB6 SERPINE2 SERPINF1 SERPING1 SERPINH1 SETBP1 SFRP1 SFRP2 SFRP4 SFRP5 SGCD SGIP1 SGMS1 SH3BGRL3 SH3PXD2A SHANK3 SHC4 SIRPG SKAP1 SLA SLAMF9 SLC16A1 SLC18A2 SLC1A3 SLC2A1 SLC35F1 SLC38A11 SLC3A2 SLC6A4 SLC7A5 SLC8A1 SLC9A9 SLCO1A2 SLCO2A1 SLFN12 SLIT3 SLPI SLTM SMC2 SMC4 SMG6 SMOC2 SMPD3 SMPDL3A SNCAIP SNCG SOCS3 SORBS2 SORCS1 SORCS2 SORL1 SOSTDC1 SOX17 SOX18 SOX5 SOX9 SPARCL1 SPDL1 SPIB SPN SPOCK2 SPP1 SRGN ST6GALNAC3 STAB1 STAC STARD13 STAT5A STEAP4 STMN1 STMN2 STOX2 STRA6 STT3B SULF1 SYNGR1 SYNGR2 SYNPO2 SYNPR SYT4 TACC3 TAF9 TAGLN TEAD1 TEK TENM2 TENM3 TF TGDS THBS1 THBS2 THBS4 THSD4 THY1 TIMP1 TIMP2 TIMP3 TIMP4 TINAGL1 TIPIN TJP1 TLCD1 TLR3 TM4SF1 TMEFF2 TMEM176A TMEM252 TMOD1 TMSB4Y TNC TNFAIP2 TNFAIP6 TNFRSF13C TNFRSF21 TNXB TOP2A TPD52 TPM1 TPM2 TPM4 TPPP3 TPSB2 TPT1 TPX2 TREM1 TREM2 TRPC3 TRPC6 TRPV2 TSC22D1 TSHZ3 TSLIG3C TSPAN11 TSPAN13 TSPAN7 TSR1 TTC9 TTYH1 TUBA1A TUBA1B TUBB TUBB2A TUBB2B TXK TYROBP UBA52 UBE2C UBXN11 UCHL3 UCMA UGCG UGDH UNC13C UQCR10 VAMP5 VAT1L VCAN VIT VSIR VTN VWA1 VWF WDFY4 WDR17 WFDC1 WIF1 WIPF3 WNT6 XCL2 XKR4 ZBTB7C ZEB1 ZFHX4

Column: 41467_2023_42762_MOESM5_ESM.xlsx-Supp_Data_3-Unnamed_7
Caption: differentially expressed genes and visualized them with Uniform Manifold Approximation and Projection (UMAP) (Fig. **1**)  Supplementary Data 1-16
Genes (1051): A1CF AAK1 ABCA3 ABCA8 ABCB1 ABCB4 ABCC5 ABCE1 ABHD3 ABL1 ABLIM3 ACLY ACSL3 ACTL7B ACTR3 ADA2 ADAD1 ADAM15 ADAM18 ADAM19 ADAM21 ADAMDEC1 ADAMTS19 ADAMTS20 ADAMTS4 ADAMTSL1 ADD1 ADGB ADGRB1 ADGRG2 ADGRG6 ADI1 ADRM1 AGPS AGRN AJUBA AKAP11 AKAP9 AKT3 ALG13 ALG3 ALKBH1 ALKBH8 ALPK1 AMN AMOT ANAPC10 ANGPT1 ANKEF1 ANKRD36C ANKRD61 ANO1 ANO2 ANO8 APEX2 APOL1 APOO AQP6 ARHGAP10 ARHGAP29 ARHGAP32 ARHGEF10 ARHGEF6 ARID3A ARID5B ARMH4 ARNT ARPP21 ARSI ASAP2 ASAP3 ASB14 ASB15 ASPM ASTN2 ATAD2B ATG16L1 ATG2B ATG4C ATG9B ATM ATP10B ATP13A1 ATP6V1B1 ATP8B1 ATP9A ATR ATRNL1 ATRX ATXN7L2 AZGP1 AZU1 B3GNT9 B4GALT5 B4GALT6 BAIAP3 BAP1 BAZ1A BBS10 BBS7 BBX BCLAF1 BDP1 BEST1 BHMT2 BLTP2 BLVRB BOD1L1 BPHL BRAP BRINP1 BRMS1L BRPF1 BRWD1 BTAF1 BTRC C5orf47 C6 C8orf34 C8orf88 CACHD1 CACNA1C CACNA2D1 CADPS CADPS2 CALHM4 CAMSAP3 CAMTA2 CAPNS1 CAVIN1 CC2D2A CCDC14 CCDC144A CCDC152 CCDC154 CCDC158 CCDC186 CCDC192 CCDC28A CCDC6 CCDC87 CCDC88C CCNL1 CCNT1 CCSER1 CCSER2 CCT8 CD2AP CD36 CDC14A CDC25C CDCA2 CDCA7L CDH12 CDH13 CDH3 CDH4 CDK5RAP2 CDKL5 CDON CELSR3 CEP290 CEP295 CERCAM CFAP210 CFAP46 CFAP47 CFAP57 CFAP92 CFH CFHR5 CGN CHD1 CHD3 CHD4 CHERP CHMP5 CHN2 CHRNB3 CILK1 CIMIP5 CIZ1 CKAP5 CLIC5 CLSPN CLUH CMTM8 CNGA1 CNOT11 CNTLN COL18A1 COL21A1 COL24A1 COL6A5 COLEC11 COPG2 CORO1B CORO1C CPE CPEB2 CPLANE1 CPNE8 CPS1 CPT2 CR1 CRACDL CRHR2 CROT CRYBG2 CRYBG3 CS CSMD1 CSMD3 CTBP1 CTSC CUBN CUL9 CUX1 CWC27 CYB561 CYP2C19 CYP2W1 DAAM2 DAB1 DAO DCLRE1A DCUN1D4 DCX DDX31 DDX41 DDX52 DDX60 DDX60L DGKD DGKE DGKI DHCR7 DHRS7 DHX37 DKK3 DLGAP2 DLGAP3 DMRT3 DNAAF3 DNAH1 DNAH11 DNAH14 DNAH6 DNAI4 DNAJB12 DNAJC13 DNHD1 DOCK10 DOCK11 DOCK2 DOCK4 DOCK7 DOCK9 DOK3 DOP1A DPF3 DRC1 DRC2 DSC2 DSP DSPP DTL DUS2 DYNC1H1 DYNC2H1 DYNC2I2 EBF2 EBLN2 ECT2L EDNRB EEA1 EFCAB7 EFNA3 EFNA5 EFTUD2 EGFL8 EGFR EHBP1 EHF EHHADH EHMT2 EIF2AK3 EIF2D EIF4EBP3 ELF2 ELK4 ELP1 EMCN EMILIN2 ENGASE ENPP5 ENTPD2 ENTPD5 EPHB3 EPPK1 EPRS1 EPS15 EPS8L1 ERLIN1 ESX1 ETS1 ETS2 EVC EVPL EXOC1 EXOC1L EXT2 EZH2 EZR F2R FAM111B FAM120A FAM135A FAM13B FAM13C FAM199X FAM91A1 FAM9A FAP FARSB FAT2 FAT3 FBN1 FBRSL1 FBXO22 FBXO38 FBXW7 FCAMR FCGBP FCHO2 FERRY3 FGD6 FGF9 FKBP9 FLAD1 FLG FLRT2 FLT1 FMNL2 FOXN1 FOXN2 FSD1 FTHL17 GABARAP GABRA2 GABRR1 GAD1 GAL3ST4 GALNT7 GANC GAS2L2 GC GDF9 GFM2 GGNBP2 GIGYF2 GIMAP1 GIMAP8 GJD3 GLCCI1 GLIPR1L2 GLRA3 GLT1D1 GLYATL3 GNAS GNE GNPAT GNPDA2 GOLGA2 GOPC GPR107 GPR20 GPR37L1 GPRC5C GPRC6A GRIN2A GRIN2C GRIP2 GRK6 GRM3 GRM6 GSN GTF3C1 H2AC25 H2AX H4C4 H4C9 HACD4 HACE1 HBQ1 HBS1L HEATR5B HEBP1 HECA HECTD4 HECW1 HFM1 HIPK2 HIRIP3 HKDC1 HLA-B HLA-C HNF4A HNF4G HOXA3 HPSE HS3ST1 HSPG2 HSPH1 HTR2A HYCC2 IAPP ICA1L IFNG IFT140 IFT80 IGSF9B IHO1 IL17RD IL18RAP IL1R1 IL1R2 IL36R ILDR1 INPP4B IPO13 IQCB1 IQSEC3 IREB2 IRF3 ISG20L2 ITGA1 ITPR1 IVNS1ABP IWS1 IYD JAKMIP3 JAM3 JARID2 KALRN KANK1 KANSL1L KAT6B KCNA10 KCNB1 KCNC1 KCNH8 KCNMA1 KCNQ3 KCNQ5 KDM5A KEAP1 KIAA0232 KIAA0586 KIAA1217 KIAA1549 KIDINS220 KIF18A KIF20B KIF2B KLC1 KLHL1 KLHL13 KLHL41 KMT2A KMT2C KRT17 KRT19 KRT6B KRTAP10-1 KRTAP10-3 KRTAP13-3 LAMB3 LEKR1 LIF LIG4 LIM2 LMNA LMTK3 LPL LPP LRBA LRFN4 LRIG3 LRP1 LRR1 LRRC42 LRRC9 LRRK2 LRTM3 LSM12 LSM14B LSS LTBP1 LTF LTN1 MACF1 MAGI1 MALRD1 MAML2 MAP3K21 MAP3K4 MAP3K7 MAPKAPK5 MARCHF1 MARK4 MASP1 MBD5 MBP MCF2L2 MCM6 MCMDC2 MDH1 MED12L MED13 MED30 MED31 MEIS2 MELK METTL25 MEX3C MGAM2 MGAT1 MIB2 MILR1 MINDY2 MMD MMP1 MMP10 MMP11 MMP3 MMP7 MON2 MORC1 MPHOSPH10 MROH2A MRPS25 MSN MSTN MSX2 MTCL2 MTMR6 MTR MUC16 MUC3A MUC6 MUC7 MYCBP2 MYD88 MYH1 MYH11 MYH13 MYO10 MYO18B MYO5C MYO7B MYO9A MYRFL NAALAD2 NAMPT NAT10 NAT14 NBEAL1 NCAN NCS1 NDUFV1 NEK1 NEK10 NEK2 NEK4 NF1 NF2 NFATC1 NFKBIZ NFX1 NHLRC2 NLRP12 NLRP7 NOTCH2 NPAS3 NPAS4 NPHP4 NPHS2 NPPA NPY5R NR1H2 NSD1 NT5C NTPCR NUFIP2 NUP160 NUP205 NUP85 NWD1 OGDH OGN OLFM1 OPN1SW OPRL1 OR10H3 OR10K2 OR1S1 OR4C11 OR51B6 OR51M1 OR5M8 OR7A17 OR7A5 OR7C1 OR7C2 OR7D4 OR7E24 OR7G3 ORC2 OTOA OTOG OTOGL OTOP2 OTOR OTUD5 OTULIN OVCH1 OXR1 P2RY4 PABPC1 PAK2 PAPSS1 PARD6B PARP4 PBX1 PCDH15 PCDH9 PCDHGA3 PCDHGB2 PCDHGB5 PCF11 PCSK5 PDCD10 PDE11A PDE2A PDE3B PDE4C PDGFRA PDK2 PDLIM1 PDZRN4 PEG3 PEX1 PEX5L PFDN4 PFKP PHC3 PHTF1 PIK3CA PIK3R2 PIK3R5 PIKFYVE PIM1 PKD1L1 PKD1L3 PKHD1 PLCL2 PLCZ1 PLD5 PLEK2 PLEKHA1 PLEKHA7 PLGRKT PLIN1 PLK4 PLOD3 PLXDC2 PLXNA2 PNPT1 POLE POLR3C POLRMT PPARG PPP1R9A PPP1R9B PPP4R3C PPP4R4 PRADC1 PREP PREX1 PREX2 PRKD1 PRKG1 PRKG2 PROSER1 PRPF6 PRPF8 PRR12 PRRC2B PRSS48 PRTG PSG7 PSMA8 PSMD5 PSME4 PSTK PTBP1 PTGIS PTPN12 PTPN13 PTPN3 PTPRF PTPRK PTPRM PTPRZ1 PYROXD1 R3HDM4 RAB2B RAB40A RAB4A RAB7A RABGAP1L RAF1 RALGAPA2 RANBP2 RASA2 RASSF3 RAVER2 RB1CC1 RBM47 RECK REG3A RERE REV3L RGS5 RIC1 RICTOR RIF1 RIOX2 RIPK2 RIPOR2 RMDN2 RNASEL RNF123 RNF144A RNF148 RNF213 RNF216 RNF43 ROBO3 ROR1 RP1 RPAP3 RPGRIP1L RPTOR RRAGC RRP1B RSL24D1 RUFY2 RUFY3 RUSC1 RUSF1 RWDD3 RYR2 RYR3 S1PR2 SALL3 SAMD3 SAMD8 SAMD9 SART1 SASH3 SATL1 SCAF4 SCAPER SCN4A SCN7A SCNN1G SDK1 SDK2 SDSL SEC24A SEC31A SEMA6B SENP2 SENP3 SERPINA9 SESN3 SETD7 SETDB2 SEZ6 SFRP5 SGCD SH2B1 SH2D6 SH3KBP1 SH3PXD2A SHE SHOC2 SHROOM3 SI SIGLEC1 SIGLEC12 SIK2 SIPA1L1 SIRPD SKI SKIC3 SLC10A7 SLC12A6 SLC18B1 SLC22A16 SLC22A25 SLC25A16 SLC25A46 SLC26A3 SLC26A5 SLC28A3 SLC38A4 SLC4A3 SLC4A4 SLC5A8 SLC6A15 SLC6A5 SLC9A1 SLC9C1 SLC9D1 SLCO2B1 SLMAP SLU7 SMAD4 SMARCA2 SMARCA4 SMCHD1 SMG5 SMG7 SMOC2 SMPDL3A SNAP25 SNAP91 SNX13 SNX7 SORD SOS1 SOS2 SOX2 SP2 SP9 SPAG17 SPARC SPEF2 SPEM1 SPG11 SPIRE1 SPOUT1 SPP1 SPRR1A SRD5A1 SS18 SSUH2 ST3GAL1 ST7L STAB1 STAG1 STAM2 STAMBP STAP2 STK11IP STK31 STOML1 STRN STT3B STX16 STX8 SUCO SULT1E1 SULT6B1 SUPT16H SUSD2 SVEP1 SYCE3 SYCP1 SYCP2L SYNE2 SYT4 SYTL3 SYTL5 TAAR1 TAAR5 TAF1 TAF1L TASOR2 TAX1BP3 TBC1D19 TBC1D30 TBC1D32 TBC1D5 TBKBP1 TCF12 TCF7L2 TCN1 TCP11L2 TDRD6 TECPR1 TECRL TENM1 TENT2 TEX9 TFAP2D TGFBR3 TGM4 THAP5 THOP1 THRB THSD7A THSD7B TMC1 TMC5 TMEM131 TMEM134 TMEM14B TMEM163 TMEM179 TMEM207 TMEM44 TMEM64 TMPRSS11D TMPRSS11E TMPRSS15 TMTC4 TNFRSF6B TNFRSF8 TNN TNS1 TOP2A TOP3B TOPAZ1 TOPBP1 TOR3A TPR TRAK1 TRAPPC12 TRIM26 TRIM48 TRIM64C TRMT11 TRMT13 TRPA1 TRPM2 TRUB2 TSR1 TTC27 TTF2 TTK TTN TUBA1A TUBA3E TUBA8 TXNDC15 UAP1 UBA3 UBB UBE2C UBE2U UBE3D UBE4B UBP1 UBQLN4 UBR5 UGT2B4 ULK2 UMODL1 UNC13C UNC5C USH2A USO1 USP24 USP43 USP47 UTP20 UTP25 UTRN VAV3 VEGFC VIPAS39 VPS13B VPS13C VPS26A VPS50 VPS53 VPS54 VSTM4 VTCN1 VWA3A VXN WDFY3 WDR12 WDR17 WDR35 WDR36 WEE1 WNK1 WNT2 YEATS2 YIPF1 YLPM1 ZBTB20 ZBTB37 ZBTB40 ZC3H11A ZC3H6 ZCCHC2 ZDBF2 ZDHHC11 ZDHHC11B ZFC3H1 ZFPM1 ZFPM2 ZFYVE16 ZHX1 ZIC4 ZKSCAN7 ZMYM2 ZMYM6 ZMYND10 ZNF268 ZNF280D ZNF320 ZNF33A ZNF44 ZNF444 ZNF445 ZNF451 ZNF461 ZNF469 ZNF474 ZNF510 ZNF518A ZNF540 ZNF543 ZNF556 ZNF559 ZNF585A ZNF592 ZNF615 ZNF683 ZNF692 ZNF717 ZNF723 ZNF771 ZZEF1

Column: 41467_2023_42762_MOESM5_ESM.xlsx-Supp_Data_9-Supplementary_Data_9_DEGs_of_NK_and_T-cell_subpopulations
Caption: differentially expressed genes and visualized them with Uniform Manifold Approximation and Projection (UMAP) (Fig. **1**)  Supplementary Data 1-16
Genes (2345): AAK1 ABCB1 ABCE1 ABCG1 ABHD17A ABHD2 ABI3 ACAA2 ACAP1 ACAP2 ACP1 ACP5 ACSL1 ACTB ACTG1 ACTN4 ACTR2 ACTR3 ADAM10 ADAM19 ADAM28 ADAMTS1 ADAR ADD1 ADD3 ADGRE5 ADGRG1 ADH5 ADK ADPGK ADRB2 ADRM1 AFF1 AGGF1 AGO2 AGPAT4 AGPAT5 AGTRAP AHI1 AHR AHSA1 AIMP1 AIP AKAP11 AKAP13 AKAP17A AKAP7 AKAP8L AKIRIN1 AKIRIN2 AKNA AKR1C3 AKR7A2 ALDH9A1 ALOX5AP ANAPC11 ANAPC5 ANK3 ANKRD10 ANKRD11 ANKRD17 ANKRD36 ANKRD36B ANKRD36C ANKRD37 ANKRD44 ANP32B ANP32E ANTXR2 ANXA1 ANXA2 ANXA5 ANXA7 AOAH AP1S1 AP1S2 AP2M1 APBA2 APBB1IP APC APEX1 APLP2 APMAP APOBEC3C APOBEC3G APOC2 APOL6 APOLD1 AQP3 ARAP2 AREG ARF6 ARFIP1 ARGLU1 ARHGAP15 ARHGAP18 ARHGAP25 ARHGAP30 ARHGAP35 ARHGAP45 ARHGAP9 ARHGDIB ARHGEF12 ARHGEF2 ARHGEF3 ARHGEF6 ARHGEF7 ARHGEF9 ARID1B ARID4B ARID5A ARID5B ARL14EP ARL2 ARL4A ARL4C ARL4D ARL5B ARL6IP5 ARLN ARMCX3 ARPC1B ARPC2 ARPC3 ARPC4 ARPC5 ARPC5L ARRB2 ARRDC2 ARRDC3 ASH1L ASL ASXL2 ATF3 ATF7IP ATG16L2 ATM ATP1A1 ATP1B3 ATP2C1 ATP5F1A ATP5F1E ATP5IF1 ATP5MC2 ATP5MC3 ATP5MF ATP5MG ATP5PD ATP5PF ATP6V0C ATP6V0E1 ATP6V0E2 ATP6V1E1 ATP6V1G1 ATP8A1 ATP8B4 ATR ATRX ATXN1 ATXN7L3B AURKAIP1 AUTS2 AZI2 B2M B3GALT2 B4GALT1 B4GALT4 B4GALT5 BACC1 BACH1 BAG1 BAG3 BANF1 BANP BATF BAX BAZ1A BAZ2B BBLN BBX BCL11B BCL2 BCL2L11 BCL3 BCO2 BCR BEX4 BHLHE40 BIN1 BIN2 BIRC2 BIRC3 BLOC1S1 BLTP1 BLVRA BPTF BRAF BRD2 BRD7 BRK1 BROX BSG BST2 BTAF1 BTF3L4 BTG2 BTG3 BTN3A2 BUB3 BUD31 BZW1 C12orf57 C12orf75 C1D C1QB C1orf162 C1orf21 C1orf56 C3AR1 C9orf78 CA2 CAB39 CABIN1 CACYBP CALCOCO2 CALM1 CALM3 CALR CAMK2N1 CAMK4 CAP1 CAPG CAPN2 CAPZA1 CAPZB CARD11 CARD16 CARD8 CASK CASP1 CASP3 CASP4 CASP8 CASP8AP2 CAST CBLB CBX4 CBX5 CBX6 CCDC107 CCDC14 CCDC167 CCDC66 CCDC82 CCDC85B CCDC90B CCL20 CCL3 CCL3L1 CCL4 CCL4L2 CCL5 CCM2 CCND2 CCND3 CCNG2 CCNH CCNI CCNT1 CCNT2 CCR7 CCSER2 CCT4 CD151 CD164 CD2 CD226 CD247 CD27 CD28 CD2BP2 CD300A CD320 CD37 CD38 CD3D CD3E CD3G CD4 CD40LG CD47 CD48 CD52 CD53 CD55 CD58 CD59 CD6 CD63 CD69 CD7 CD74 CD81 CD82 CD83 CD84 CD8A CD8B CD9 CD96 CD99 CDC14A CDC42SE1 CDC42SE2 CDC50A CDK11B CDK13 CDK17 CDK2AP2 CDK6 CDKN1B CDKN1C CDKN2A CDV3 CDYL CEBPB CEBPD CEBPZ CELF2 CEMIP2 CENPF CENPK CENPM CEP55 CFAP36 CFAP97 CFDP1 CFL1 CFLAR CGGBP1 CHCHD1 CHD1 CHD2 CHD3 CHD4 CHD9 CHKA CHMP1B CHMP2A CHMP3 CHMP4A CHMP5 CHORDC1 CHPT1 CHST12 CHST2 CHST7 CHURC1 CIAO1 CIB1 CIRBP CIRSR CISD3 CITED2 CKAP2 CKLF CKS2 CLASP1 CLDND1 CLEC2B CLEC2D CLIC1 CLIC3 CLIP1 CLK1 CLN5 CLNK CLTA CLTB CMC1 CMC2 CMIP CMPK1 CMPK2 CMSS1 CMTM3 CMTM6 CMTM7 CMTM8 CNDP2 CNN2 CNOT2 CNOT4 CNOT6L CNP CNST COA4 COMMD2 COMMD3 COMMD6 COMT COPA COPE COPS6 COQ7 CORO1A CORO1B COTL1 COX17 COX5A COX5B COX6A1 COX6B1 COX6C COX7A2 COX7A2L COX8A CPD CPEB4 CPNE1 CPNE2 CPSF2 CPT1A CRBN CREB1 CREBZF CRELD2 CREM CRIP1 CRLF3 CRTAM CRYAB CRYBG1 CSAD CSDE1 CSK CSNK1D CSRNP1 CST7 CSTB CTBP2 CTDSP1 CTLA4 CTNNAL1 CTNNB1 CTSC CTSD CTSH CTSL CTSS CTSW CTSZ CUTA CWF19L2 CX3CR1 CXCR3 CXCR4 CXCR6 CXXC5 CYB5B CYBA CYC1 CYFIP2 CYP51A1 CYRIA CYRIB CYTH1 CYTIP DAP3 DAPK2 DAPP1 DBF4 DBI DBNL DCP2 DCTN6 DDB2 DDIT4 DDX17 DDX21 DDX24 DDX39B DDX3X DDX46 DDX5 DDX60 DDX60L DENND4C DERL1 DGKD DGKE DGLUCY DHRS3 DHRS7 DHX36 DIAPH1 DIP2A DIPK2A DLG1 DNAJA1 DNAJB1 DNAJB14 DNAJB6 DNAJC10 DNAJC15 DNAJC2 DNAJC3 DNPH1 DNTTIP2 DOCK10 DOCK11 DOCK8 DOK2 DPY30 DPYD DRAP1 DRC9 DSE DSTN DTHD1 DTNBP1 DTX3L DUSP1 DUSP10 DUSP16 DUSP2 DUSP4 DUSP5 DUSP6 DYNC1I2 DYNLL1 DYNLRB1 DYNLT1 EAPP ECE1 ECH1 ECI2 EDEM1 EEF1A1 EEF1B2 EEF1G EEF2 EEIG1 EFHD2 EGLN2 EGR1 EGR3 EID1 EIF1AX EIF2AK2 EIF2S2 EIF2S3 EIF3A EIF3B EIF3E EIF3G EIF3H EIF3J EIF3K EIF3L EIF3M EIF4A1 EIF4A2 EIF4B EIF4EBP1 EIF4G3 ELF1 ELF2 ELK3 ELK4 ELL2 EMB EMD EML4 EMP3 ENC1 ENDOD1 ENO1 ENOSF1 ENTPD1 EOMES EPAS1 EPC1 EPHA4 EPM2AIP1 EPS15 EPS8 EPSTI1 ERAP2 ERBIN ERCC6L2 ERGIC1 ERH ERI1 ERICH1 ERN1 ERP29 ERVK3-1 ESCO1 ESF1 ESYT2 ETFB ETS1 EVA1B EVA1C EVI2A EVI2B EVL EXOC1 EXOC2 EZH1 EZR F2R FABP5 FAM107B FAM111A FAM120B FAM133B FAM177A1 FAM204A FAM32A FAM3C FAM43A FAM50A FAM53B FAM53C FAS FAU FBXL5 FBXO32 FBXO34 FBXO7 FBXO9 FBXW5 FCER1G FCGR3A FCHSD2 FGFBP2 FGFR1 FGL2 FGR FKBP11 FKBP1A FKBP4 FKBP5 FLNA FMNL1 FNBP1 FNBP4 FNDC3A FNDC3B FNTA FOS FOSB FOSL2 FOXN3 FOXO1 FOXO3 FOXP1 FOXP3 FRA10AC1 FRMD4B FRYL FTH1 FTL FURIN FUS FXYD5 FYB1 G3BP2 G6PD GAB3 GABARAP GABARAPL1 GABARAPL2 GABPB1 GADD45B GALC GALM GALNT10 GALNT11 GALNT2 GAPDH GAS7 GATA3 GATAD1 GATAD2A GBP1 GBP2 GBP3 GBP4 GBP5 GCC2 GCHFR GDI1 GFOD1 GFPT2 GGA2 GIMAP1 GIMAP4 GIMAP5 GIMAP6 GIMAP7 GIPC1 GIT1 GK GK5 GLCCI1 GLIPR1 GLIPR2 GLRX GMFG GNA15 GNAI2 GNAQ GNAS GNB1 GNG2 GNG5 GNL2 GNLY GNPTAB GOLGA4 GOLGA7 GOLIM4 GON4L GPATCH2L GPATCH8 GPBP1L1 GPR132 GPR155 GPR171 GPR183 GPR65 GPRIN3 GPS2 GPSM3 GRAMD1A GRAMD1B GRAMD2B GRAP2 GRB2 GRN GSAP GSDMD GSE1 GSK3B GSPT1 GSTK1 GSTP1 GTF2I GTF3C6 GUK1 GYG1 GYPC GZF1 GZMA GZMB GZMH GZMK GZMM H1-10 H1-2 H1-4 H2AC20 H2AJ H2AX H2AZ1 H2AZ2 H3-3A H3-3B H4C3 HACD1 HAGH HAPLN3 HAVCR2 HCLS1 HCST HDAC1 HDDC2 HEATR5B HECTD1 HELB HELZ2 HERC1 HERC4 HERC5 HERC6 HERPUD1 HES4 HES6 HEXA HHEX HIBADH HIC1 HIF1A HINT1 HIP1 HIPK1 HIPK2 HIVEP3 HLA-A HLA-B HLA-C HLA-DMA HLA-DPA1 HLA-DPB1 HLA-DQA1 HLA-DQA2 HLA-DQB1 HLA-DRA HLA-DRB1 HLA-DRB5 HLA-E HLA-F HM13 HMGB1 HMGB2 HMGN2 HMGN3 HMOX2 HNRNPA2B1 HNRNPA3 HNRNPAB HNRNPDL HNRNPF HNRNPH1 HNRNPK HNRNPLL HOOK3 HOPX HPF1 HPGD HPRT1 HPS3 HS3ST3B1 HSD17B10 HSD17B11 HSDL2 HSP90AA1 HSP90AB1 HSP90B1 HSPA1A HSPA1B HSPA2 HSPA4 HSPA5 HSPA6 HSPA8 HSPB1 HSPD1 HSPE1 HSPH1 HTATIP2 ICA1 ICAM1 ICAM2 ICAM3 ICE1 ICE2 ICOS ID1 ID2 ID3 IDH2 IDI1 IDS IER2 IER3 IER5 IER5L IFI16 IFI27 IFI27L2 IFI30 IFI35 IFI44 IFI44L IFI6 IFIH1 IFIT1 IFIT2 IFIT3 IFITM1 IFITM2 IFITM3 IFNAR2 IFNG IFNGR1 IFRD1 IGF2R IGFBP2 IGFBP7 IGFLR1 IKBIP IKBKB IKZF1 IKZF2 IKZF3 IL10RA IL16 IL18 IL18R1 IL1R1 IL2RA IL2RB IL2RG IL32 IL4I1 IL6R IL6ST IL7R ILK ILRUN IMP3 INPP4B INSIG1 INTS6 IP6K1 IPCEF1 IQGAP1 IQGAP2 IRAG2 IRF1 IRF2BP2 IRF2BPL IRF4 IRF7 IRF8 IRF9 IRS2 ISCU ISG15 ISG20 ISG20L2 ITCH ITGA1 ITGA4 ITGA5 ITGA6 ITGAE ITGAM ITGAX ITGB1 ITGB2 ITK ITM2A ITM2C ITPRIP JAK1 JAML JARID2 JMJD6 JMJD8 JOSD1 JPT1 JUN JUNB JUND KANSL1 KAT2B KCTD9 KDM2B KDM3A KDM4B KDM5B KDM6B KDSR KIAA0040 KIAA2013 KIF20B KIF21A KIF2A KIF5B KIF5C KIR2DL4 KIR3DL1 KIR3DL2 KLC1 KLF10 KLF13 KLF2 KLF3 KLF6 KLF9 KLHL24 KLHL28 KLHL6 KLRB1 KLRC1 KLRC2 KLRD1 KLRF1 KLRG1 KLRK1 KMT2E KNOP1 KPNA2 KPNB1 KRT10 KRT81 KRT86 KRTCAP2 KYAT3 LAG3 LAIR1 LAMP1 LAMP3 LAMTOR1 LAP3 LAPTM4A LAPTM4B LAPTM5 LASP1 LAT2 LATS2 LAYN LBR LCK LCOR LCORL LCP1 LCP2 LDHA LDHB LDLRAD4 LEF1 LENG8 LEPROTL1 LGALS1 LGALS3 LGALS3BP LGALS9 LIMA1 LIMD2 LIME1 LIMS1 LITAF LMF2 LMNA LMNB1 LMO4 LNPEP LONP2 LPCAT1 LPGAT1 LPIN1 LPIN2 LRBA LRIF1 LRIG1 LRP10 LRPAP1 LRRFIP1 LSM2 LSM8 LSP1 LST1 LTB LY6E LYAR LYN LYRM2 LYST MACF1 MACROH2A1 MAF MAFF MAGOH MAL MAML2 MAN1A1 MAN1A2 MAP1LC3B MAP2K2 MAP2K3 MAP3K1 MAP3K5 MAP3K8 MAP4 MAP7D1 MAP7D3 MAPK1 MAPRE2 MARCKSL1 MAST4 MASTL MAT2A MATK MAZ MBD5 MBNL1 MBP MCAM MCL1 MCM3 MCOLN2 MCTP2 MCUB MDFIC MDH2 MDM4 ME1 MECP2 MEF2D METRN METRNL MFF MFHAS1 MGAT1 MGAT4A MGST2 MICOS10 MIDN MIEN1 MIGA1 MIS18BP1 MKNK1 MKNK2 MLKL MLLT6 MNAT1 MOB1A MOB2 MORC3 MORF4L1 MPC2 MPG MPHOSPH8 MRFAP1 MRPL1 MRPL16 MRPL18 MRPL3 MRPL40 MRPL41 MRPL51 MRPL54 MRPL57 MRPS10 MRPS12 MRPS16 MRPS18B MRPS21 MRPS31 MRPS5 MRPS6 MSH3 MSL3 MSN MT-ATP6 MT-ATP8 MT-CO1 MT-CO2 MT-CO3 MT-CYB MT-ND2 MT-ND3 MT-ND4 MT-ND4L MT-ND5 MT-ND6 MT1F MT1X MT2A MTERF4 MTHFD2 MTIF3 MTMR6 MTPN MTRFR MTSS1 MVP MX1 MX2 MXD4 MXI1 MXRA7 MYADM MYBL1 MYCBP2 MYG1 MYH9 MYL12A MYL12B MYL6 MYLIP MYO1F MYO1G MYO5A MYO6 MYSM1 MZT2A MZT2B N4BP1 N4BP2L2 NAA10 NAA20 NAA38 NAA50 NAB1 NABP1 NACA NAMPT NAP1L1 NAP1L4 NAPA NARF NBL1 NBR1 NCALD NCAM1 NCF1 NCF4 NCK2 NCKAP1L NCOA1 NCOA3 NCOA7 NCOR1 NCOR2 NCR1 NCS1 NDE1 NDFIP1 NDUFA11 NDUFA13 NDUFA2 NDUFA3 NDUFA6 NDUFA9 NDUFAF3 NDUFB1 NDUFB2 NDUFB5 NDUFB8 NDUFB9 NDUFC1 NDUFS2 NDUFS5 NDUFS6 NDUFS8 NDUFV2 NDUFV3 NEDD4 NEDD8 NEDD9 NELL2 NEMF NETO2 NEU1 NFAT5 NFATC2 NFATC2IP NFE2L2 NFE2L3 NFIL3 NFKB1 NFKBIA NFKBID NFKBIZ NHLRC3 NIBAN1 NICOL1 NINJ1 NIPA2 NKAP NKG7 NKTR NLRC5 NME3 NMI NMT2 NOL7 NOL8 NOP10 NOP53 NOSIP NPEPPS NPHP3 NPM1 NR1D2 NR4A1 NR4A2 NR4A3 NRDC NRIP1 NSA2 NSD1 NSD3 NSL1 NSMCE1 NT5C NT5C3A NUB1 NUCB1 NUCB2 NUCKS1 NUCLEOLIN NUDC NUDT1 NUDT22 NUDT5 NUFIP2 NUP62 NUSAP1 NXT1 OAS1 OAS2 OAS3 OASL OAT OAZ1 OCIAD2 ODC1 ODF2L OFD1 OGA OGDH OGFR OGT OPTN ORAI1 ORMDL1 OSBPL5 OSBPL8 OST4 OSTF1 OTULIN OXNAD1 P2RY14 P2RY8 PABPC1 PABPC4 PABPN1 PACS1 PAFAH1B1 PAFAH1B2 PAG1 PAK2 PALM2AKAP2 PANK2 PARK7 PARP1 PARP12 PARP14 PARP8 PARP9 PARVG PAXX PBXIP1 PCED1B PCID2 PCNT PCNX1 PCNX2 PCSK7 PDCD1 PDCD4 PDCD5 PDCD7 PDCL PDCL3 PDE3B PDE4A PDE4B PDE4D PDE4DIP PDE7A PDGFD PDHB PDIA3 PDLIM2 PDZD11 PDZD8 PECAM1 PELI1 PELO PER1 PERP PFDN2 PFDN5 PFKFB3 PFN1 PGAM1 PGAP1 PGK1 PHACTR2 PHB1 PHB2 PHC3 PHF11 PHKB PHLDA1 PHPT1 PHTF2 PHYKPL PIAS2 PIBF1 PICALM PIGC PIGT PIGX PIH1D1 PIK3AP1 PIK3C2A PIK3IP1 PIK3R1 PIK3R3 PIM1 PIM3 PIN1 PIN4 PIP4K2A PJA2 PKIA PKM PKN1 PKN2 PLAAT3 PLAAT4 PLAC8 PLCB1 PLCG2 PLCL2 PLEK PLEKHA2 PLEKHB2 PLEKHJ1 PLEKHM1 PLEKHM2 PLEKHO1 PLIN2 PLK2 PLK3 PLP2 PLSCR1 PMAIP1 PMEPA1 PML PNISR PNKD PNN PNPT1 PNRC1 POC1B POLD4 POLG2 POLK POLR1F POLR2A POLR2G POLR2I POLR2J3 POLR2L POLR3GL POM121 POMP POU2F2 POU3F1 PPA1 PPCS PPDPF PPIA PPM1B PPM1G PPM1K PPP1CA PPP1CB PPP1CC PPP1R10 PPP1R14B PPP1R15A PPP1R15B PPP1R18 PPP1R2 PPP2R2B PPP2R5C PPP3CA PPP4C PPP6R3 PRDM1 PRDM2 PRDX1 PRDX2 PRDX4 PRDX5 PRDX6 PRELID1 PREX1 PRF1 PRH1 PRKACB PRKAG2 PRKAR1A PRKAR2B PRKCB PRKCH PRKD3 PRKDC PRKX PRMT2 PRMT9 PRNP PRP4K PRPF38A PRPF38B PRPF6 PRR13 PRR14L PRR5 PRRC2C PRSS23 PSMA2 PSMA3 PSMA4 PSMA5 PSMA6 PSMA7 PSMB1 PSMB10 PSMB3 PSMB8 PSMB9 PSMC2 PSMC5 PSMD11 PSMD12 PSMD14 PSMD4 PSMD7 PSMD8 PSME1 PSME2 PSME3IP1 PSME4 PSPC1 PSTPIP2 PTAR1 PTBP3 PTEN PTGDR PTGDS PTGER4 PTGES3 PTK2B PTMA PTMS PTP4A2 PTPN12 PTPN13 PTPN18 PTPN22 PTPN4 PTPN6 PTPN7 PTPRA PTPRC PTPRE PTS PTTG1 PUS7L PXN PYCARD PYHIN1 QKI RAB11FIP1 RAB27A RAB2A RAB4B RAB5A RAB5IF RAB8A RAB8B RABGEF1 RABL6 RAC1 RAC2 RACK1 RAD21 RAD51B RAD9A RALGAPA1 RALY RANBP2 RAP1A RAP1B RAP1GAP2 RAP1GDS1 RAP2B RARS1 RASA1 RASA2 RASA3 RASGEF1B RASGRP2 RASSF1 RASSF4 RASSF5 RASSF8 RBBP7 RBBP8 RBCK1 RBIS RBL2 RBM17 RBM3 RBM38 RBM39 RBM43 RBM5 RBM6 RBMS1 RBPJ RBX1 RC3H1 RCAN3 RCL1 RCOR1 RCOR3 RCSD1 REC8 REEP5 REL RELB RER1 RESF1 REXO2 RFC1 RFLNB RFTN1 RGCC RGS1 RGS10 RGS16 RGS18 RGS19 RGS2 RGS9 RHBDD1 RHBDD2 RHBDF2 RHOA RHOB RHOC RHOG RHOH RHOQ RICTOR RIGI RILPL2 RIN3 RIOK3 RIPOR2 RNASEH2B RNASEK RNASET2 RNF115 RNF125 RNF130 RNF145 RNF149 RNF166 RNF167 RNF168 RNF19A RNF213 RNF7 RNPC3 RNPS1 RO60 ROCK2 ROMO1 RORA RORC RPL10 RPL10A RPL11 RPL12 RPL13 RPL13A RPL14 RPL15 RPL17 RPL18 RPL18A RPL19 RPL21 RPL22 RPL23 RPL23A RPL24 RPL26 RPL27 RPL27A RPL28 RPL29 RPL3 RPL30 RPL31 RPL32 RPL34 RPL35A RPL36 RPL36A RPL37 RPL37A RPL38 RPL39 RPL4 RPL41 RPL5 RPL6 RPL7 RPL7A RPL8 RPL9 RPLP0 RPLP1 RPLP2 RPS10 RPS11 RPS12 RPS13 RPS14 RPS15 RPS15A RPS16 RPS17 RPS18 RPS19BP1 RPS2 RPS20 RPS21 RPS23 RPS24 RPS25 RPS26 RPS27 RPS27A RPS27L RPS28 RPS29 RPS3 RPS3A RPS4X RPS4Y1 RPS5 RPS6 RPS6KA1 RPS6KA3 RPS6KA5 RPS6KC1 RPS7 RPS8 RPS9 RPSA RRAD RRAS2 RRBP1 RRP36 RSAD2 RSBN1 RSBN1L RSRC2 RSRP1 RTKN2 RTN4 RUNX1 RUNX2 RUNX3 S100A10 S100A11 S100A4 S100A6 S100B S100PBP S1PR1 SACM1L SAMD3 SAMD9 SAMD9L SAMHD1 SAMSN1 SAP18 SAP30 SAR1B SARAF SAT1 SATB1 SC5D SCAND1 SCARB2 SCML1 SCML4 SCX SDAD1 SDF4 SDHB SEC11A SEC11C SEC14L1 SEC24A SECISBP2 SEL1L3 SELENOH SELENOW SELL SELPLG SEM1 SEMA4D SENP5 SENP7 SEPHS2 SEPTIN1 SEPTIN11 SEPTIN2 SEPTIN6 SEPTIN7 SEPTIN9 SERBP1 SERF2 SERINC5 SERP1 SERPINB1 SERPINB6 SERPINB9 SERPINE2 SERTAD1 SESN1 SESN3 SET SETD2 SETD3 SETD7 SETX SF1 SFMBT1 SFMBT2 SFT2D1 SGK1 SGMS1 SH2D1A SH3BGRL SH3BGRL3 SH3BP2 SH3BP5 SH3GLB1 SH3KBP1 SHFL SHISA5 SHPRH SIK3 SINHCAF SIPA1 SIPA1L1 SIRAL2 SIRPG SIRT2 SKAP1 SKAP2 SKI SKIL SLA SLAMF6 SLAMF7 SLBP SLC15A4 SLC16A3 SLC16A7 SLC1A4 SLC1A5 SLC20A2 SLC25A11 SLC25A12 SLC25A36 SLC25A4 SLC2A1 SLC2A3 SLC2A4RG SLC31A2 SLC38A1 SLC38A2 SLC39A10 SLC4A7 SLC5A3 SLC66A2 SLC6A6 SLC7A5 SLF1 SLFN12L SLFN13 SLFN5 SLK SLTM SMAD2 SMAD5 SMAD7 SMAP1 SMAP2 SMARCA2 SMARCE1 SMC3 SMCHD1 SMDT1 SMG1 SMG6 SMIM15 SMIM19 SMIM26 SMIM7 SMS SNRNP70 SNRPA1 SNRPG SNU13 SNX1 SNX10 SNX17 SNX5 SNX6 SNX9 SOCS3 SOCS4 SOD1 SOD2 SORL1 SOS2 SOX4 SP100 SP110 SP140 SP140L SP4 SPAG9 SPARC SPATS2L SPCS1 SPCS3 SPECC1 SPEN SPN SPOCK2 SPON2 SPOP SPPL2A SPRY1 SPRY2 SPSB3 SPTAN1 SPTY2D1 SQOR SQSTM1 SRGAP3 SRGN SRI SRM SRP14 SRRM1 SRRT SRSF1 SRSF2 SRSF3 SRSF7 SSBP3 SSBP4 SSH2 ST3GAL4 ST3GAL5 ST8SIA4 STAM STAMBP STARD3NL STAT1 STAT2 STAT3 STAU1 STIM1 STING1 STK10 STK17A STK17B STK24 STK38 STK4 STMN1 STOM STRBP STRN STT3B STX11 STX16 STX17 STX4 STX8 SUB1 SUGP2 SUMF2 SUMO2 SUN2 SUPT3H SUPT4H1 SUSD3 SUSD6 SYAP1 SYK SYNE1 SYNE2 SYNGR2 SYNJ2BP SYNRG SYT11 SYTL2 SYTL3 TAB2 TACC1 TACC3 TAF4B TAF7 TAGAP TAGLN2 TALDO1 TAMALIN TANC2 TANK TAOK1 TAOK3 TAP1 TAP2 TAPBP TARS1 TARS3 TASOR TBC1D1 TBC1D15 TBC1D2B TBC1D4 TBC1D5 TBCA TBCB TBCD TBL1X TBL1XR1 TBX21 TBXAS1 TC2N TCEAL4 TCF25 TCF7 TCP1 TDRD3 TENT2 TENT4B TENT5A TENT5C TERF1 TERF2IP TES TESC TET2 TEX264 TFDP2 TGFB1 TGFBR2 TGFBR3 TGOLN2 TGS1 THEMIS THEMIS2 THOC7 TIAL1 TIAM1 TIGIT TIMP1 TIPARP TIPRL TLE1 TLE3 TLE4 TLE5 TLK1 TLN1 TM2D1 TMA16 TMBIM1 TMBIM4 TMBIM6 TMC6 TMED4 TMED9 TMEM106B TMEM109 TMEM123 TMEM126B TMEM140 TMEM141 TMEM154 TMEM181 TMEM223 TMEM245 TMEM50A TMF1 TMIGD2 TMOD3 TMPO TMSB10 TMSB4X TMX3 TNF TNFAIP3 TNFAIP8 TNFRSF18 TNFRSF1A TNFRSF1B TNFRSF4 TNFRSF9 TNFSF10 TNFSF13B TNFSF14 TNFSF8 TNFSF9 TNIK TNIP1 TNIP2 TNIP3 TOB1 TOMM5 TOMM6 TOMM7 TOP1 TOR1AIP2 TOX TOX4 TPBG TPI1 TPK1 TPM3 TPM4 TPST2 TPT1 TRA2B TRABD2A TRAF1 TRAF3 TRAF5 TRANK1 TRAPPC1 TRAPPC10 TRAPPC2L TRAPPC5 TRIB2 TRIM14 TRIM22 TRIM25 TRIM38 TRIM56 TRIM69 TRIM8 TRIR TRMT10C TRPS1 TSC22D3 TSHZ2 TSPAN14 TSPAN15 TSPAN5 TSPO TSPYL2 TSTD1 TTC14 TTC3 TTC39B TTC39C TTN TUBA1A TUBA1B TUBA1C TUBA4A TUBB TUBB2A TUBB4B TUBGCP2 TUG1 TULP4 TUT4 TXK TXN TXNIP TYMP TYROBP UAP1 UBA52 UBALD2 UBB UBC UBE2D2 UBE2E3 UBE2F UBE2G2 UBE2H UBE2I UBE2L3 UBE2L6 UBE2M UBE2N UBE2Q2 UBE2S UBE2V1 UBE2W UBL5 UBR2 UBR5 UBTF UBXN1 UBXN4 UCP2 UGCG UGP2 UHRF2 UNC93B1 UPF2 UPF3A UPF3B UPP1 UQCR10 UQCR11 UQCRB UQCRH URM1 USF2 USP11 USP12 USP15 USP18 USP22 USP24 USP25 USP34 USP36 USP48 USP9Y UTP6 UTRN UXS1 VAMP2 VAMP5 VAMP8 VASP VAV3 VCL VCP VEGFB VIM VMP1 VOPP1 VPS13A VPS13B VPS13C VPS35 VPS36 VPS37B WAC WASHC2A WASHC3 WBP1 WBP4 WDFY2 WDR1 WDR45B WDR74 WDR83OS WIPF1 WNK1 WWP1 XAF1 XBP1 XCL1 XCL2 XIAP XPC XRCC5 XRN1 XRRA1 YAF2 YBX3 YES1 YIF1A YIPF3 YIPF4 YIPF5 YME1L1 YPEL2 YPEL3 YWHAB YWHAH YWHAQ YY1 ZBED11 ZBTB1 ZBTB16 ZBTB20 ZBTB38 ZBTB4 ZBTB44 ZBTB7A ZC3H12A ZC3H18 ZC3H7A ZC3HAV1 ZCCHC17 ZCCHC2 ZDBF2 ZDHHC12 ZDHHC20 ZEB2 ZFAND2A ZFC3H1 ZFP36 ZFP36L1 ZFP36L2 ZKSCAN1 ZMYND8 ZNF106 ZNF141 ZNF207 ZNF22 ZNF267 ZNF277 ZNF280D ZNF292 ZNF302 ZNF331 ZNF33A ZNF407 ZNF652 ZNF655 ZNF708 ZNF827 ZNF91 ZNFX1 ZNRF2 ZRANB1 ZRANB2 ZSWIM7 ZYX
